Paper: PMC8214563
Source: Rummagene, which extracts columns of genes from supplementary tables. Genes are given as human symbols even where the study used another organism, and not in the table's order.

Column: jmdh-14-1443.nxml--Question
Caption: this purpose, the expressions (1) through (7) are computed and stated in the Tables 4–**6**  Exodus Probabilities for Communication on COVID-19C2C3C4C5C6C7C8C9
Genes (7): C2, C3, C4A, C5, C6, C7, C9
